Gene lists read by software from the paper's tables and supplementary files (Rummagene). Names were converted to human gene symbols, whatever the organism studied; row order is not kept.

Genes (6): NF1, CRB1, BRCA1, MSH2, BRCA2, APC
Column: v1.xml-Table_1-Locus_gene

Paper: PMC3982648
